Source: Rummagene, which extracts columns of genes from supplementary tables. Genes are given as human symbols even where the study used another organism, and not in the table's order.

Genes (108): FBN1, FBLN1, SMOC2, CILP, ECM1, MATN3, COL10A1, COL4A5, COL5A1, LTBP2, COLQ, LGI4, VWA3B, NYX, COL9A3, PXDN, COL6A3, COL25A1, DMP1, LAMA3, COL11A2, COL6A2, LAMC1, ELN, LAMA1, CTHRC1, ZP1, CRELD1, COL6A1, HMCN1, LAMA2, SRPX2, COL18A1, SMOC1, COL5A2, FN1, IGFALS, COL4A1, COL13A1, CCN6, FGG, RSPO4, MFAP5, COL17A1, LAMB2, LAMB3, COL11A1, OTOG, RELN, COMP, COL4A6, FBLN5, COL15A1, TSPEAR, EFEMP2, AGRN, EYS, KERA, COL27A1, TNXB, THBS2, ANOS1, LGI1, LAMA4, DCN, BGN, COL9A1, MGP, ASPN, GLDN, DSPP, FGA, HSPG2, COL3A1, ZP3, LAMC2, FGB, COL9A2, BMPER, LTBP4, COL1A1, AMBN, IMPG2, IMPG1, TGFBI, EFEMP1, COCH, IGFBP7, COL12A1, VCAN, COL7A1, COL4A2, FBN2, PRG4, COL4A4, COL2A1, FRAS1, ACAN, COL4A3, AMELX, LAMC3, TECTA, RSPO1, LAMB1, VWF, LTBP3, RSPO2, COL1A2
Column: AR-303-1527.nxml--Gene_Symbol
Caption: dysplasia mutations are in genes involved in producing the architecturally precise cartilage ECM (Table **4**)  Chondrodysplasias caused by ECM gene mutationsCollagensCOL2A1COL9A1COL9A2COL9A3COL10A1COL11A1COL11A2ECM structural proteinsHGPS2ACANCOMPMATN3MGPECM posttranslational modificationDTDSTPAPSS2CHST3CHST14ARSE

Paper: PMC7318566
